Paper: PMC9913674
Source: Rummagene, which extracts columns of genes from supplementary tables. Genes are given as human symbols even where the study used another organism, and not in the table's order.

Column: cancers-15-00621.nxml--Gene_Marker
Caption: that EPHA3 was closely correlated with most types of immune gene markers in BLCA (**Table 4**)  The connection between EPHA3 level with immune cell genes markers based on TIMERpCD19CD20 (KRT20)CD38CD8ACD8BBCL6ICOSCXCR5T-bet (TBX21)STAT4IL12RB2WSX1 (IL27RA)STAT1IFN-γ (IFNG)TNF-α (TNF)GATA3CCR3STAT6STAT5ATGFBR2IRF4PU.1 (SPI1)STAT3IL21RIL23RIL17ACCR10AHRFOXP3CD25 (IL2RA)CCR8PD-1 (PDCD1)CTLA4LAG3TIM-3 (HAVCR2)CD68CD11b (ITGAM)INOS (NOS2)IRF5COX2 (PTGS2)CD163ARG1MRC1MS4A4ACCL2CD80CD86CCR5CD14CD16(FCGR3B)CD115 (CSF1R)CD66b (CEACAM8)CD15(FUT4)XCL1CD7KIR3DL1CD1C(BDCA-1)CD141(THBD)CD11c (ITGAX)
Genes (40): STAT4, GATA3, IL21R, AHR, CXCR5, CCR10, CCL2, CCR5, IRF4, STAT6, CD68, IRF5, CD38, MS4A4A, KIR3DL1, IL17A, STAT1, CCR3, LAG3, CD80, ARG1, CD14, BCL6, IL12RB2, FOXP3, CD19, CD7, MRC1, CD163, CCR8, TGFBR2, IL23R, CTLA4, CD8A, ICOS, CD86, CD8B, XCL1, STAT5A, STAT3
